Paper: PMC3787843
Gene lists read by software from the paper's tables and supplementary files (Rummagene). Names were converted to human gene symbols, whatever the organism studied; row order is not kept.

Column: v1.xml-Table_3-Gene
Genes (10): ATM, ERCC2, ESR1, LIG4, MDC1, MSH6, NBN, TGFB1, XRCC1, XRCC3
